Source: Rummagene, which extracts columns of genes from supplementary tables. Genes are given as human symbols even where the study used another organism, and not in the table's order.

Genes (48): CHFR, ELP3, LUC7L3, CKAP5, PBRM1, UIMC1, ULK4, PDS5A, ERAP2, SLC17A5, SLC38A9, CENPP, ZDHHC4, SARNP, GTF2H2, PPP2R3B, NR2C2, VIRMA, LCLAT1, PDIA3, XRRA1, ABI2, ZNF827, CSNK1D, C6orf163, ALKBH5, DDI2, GLG1, PHRF1, PIGN, PNPLA6, RFC1, ASH2L, PIP4P2, PASK, DDTL, WAPL, SERINC5, CLSPN, RHBDD1, MCTP2, SYNRG, STAG2, PPP2R5A, MFN2, RBM27, USP7, FADS2
Column: Table4.DOC-0-Gene_symbol
Caption: Click here for additional data file

Paper: PMC9424611
